Paper: PMC8299473
Gene lists read by software from the paper's tables and supplementary files (Rummagene). Names were converted to human gene symbols, whatever the organism studied; row order is not kept.

Column: Table_2.xlsx-Sheet1-Supplementary_Table_2_The_results_for_RRA_analysis; Table_3.xlsx-Supplementary_T2-Supplementary_Table2_The_Results_from_RRA_Analysis
Caption: 2.15E-16, ABCG2 (P = 4.04E-16). The overall results from RRA analysis are listed in **Supplementary Table 2**  Click here for additional data file
Genes (206): SOCS3, PBLD, SERPINB7, REG4, NOS2, C3, GBP5, MMP12, SGK2, GUCA2A, DPP10, KLK10, SERPINB3, IL33, HEPACAM2, SERPINB5, SLC16A9, SLC7A5, PKIB, CD55, KYNU, PI3, OSMR, GJA1, MT1F, LAMP3, IL7R, SERPINA3, OLFM4, TNIP3, GREM1, HMGCS2, APOL1, MS4A1, PHLDA1, GZMK, REG1A, SLC6A14, PRKG2, ABCA12, TREM1, NPY1R, HSD3B2, TUBAL3, AQP9, APOBEC3B, DEFA5, DEFB1, BGN, BEST2, WNT5A, TNC, UGT2A3, SPP1, AQP8, DEFA6, CXCR2, CAPN13, TRHDE, MMP1, MEP1B, CCN1, CXCL2, MMP9, IRAK3, SLC16A1, CHI3L2, CLDN8, THY1, BMP3, SLCO1B3, TGM2, CXCL3, TRIM22, SLC22A5, TNFAIP6, PAQR5, CA1, DUOXA2, IL1RN, TIMP1, C4BPA, TMEM63C, SELP, B4GALNT2, SLC26A2, DMBT1, LRRC19, MNDA, COL15A1, CDHR1, TMEM37, IL13RA2, SPINK4, SLC17A4, CWH43, PLA2G2A, PLAU, HSD17B2, MIER3, TLCD4, IDO1, REG3A, LPCAT1, BCL2A1, LCN2, ITGA5, CTSK, MS4A12, WARS1, PROK2, RUNDC3B, CD79A, MT1M, CCL2, MMP3, PIM2, CXCL10, DUOX2, SELL, PTGS2, SLC2A3, CCL20, ABCG2, STEAP4, C2, GBA3, CKB, COL4A1, PDE6A, ADH1C, HCAR3, ENTPD5, CCL18, GUCA2B, CDH3, COL1A2, TMIGD1, VLDLR, IGFBP5, CXCL6, VNN1, CYP2B6, RGS5, PLEK, S100A9, COL6A3, MMP10, SLC30A10, DHRS11, S100A12, CXCL11, DAPP1, C4BPB, SELE, HLA-DRA, OTOP2, CXCL1, IL1B, SLC23A1, CD177, CHI3L1, SELENBP1, SLC4A4, PTPRR, CFI, MEP1A, LAX1, NCF2, FCRL5, BEST4, PDZK1IP1, PHLPP2, PFKFB3, CSF3R, CFB, PADI2, PCK1, RHOU, CXCL13, SLC38A4, TRIB2, SLC7A11, VSIG1, MXRA5, S100P, VIPR1, REG1B, ACSF2, PPARGC1A, VNN2, PIGZ, PCSK1, TRPM6, CHP2, CNTN3, CXCL9, DNAI4, STC1, FCGR3B, TCN1, CXCL8, CD274, S100A8, MMP7, ABCB1

Column: Data_Sheet_1.CSV--Supplementary_Table_4_Cytohubba_App_Results
Caption: obtained, including LCN2, CXCL1, MMP3, IDO1, MMP1, and S100A8. All results are listed in **Supplementary Table 4**  Click here for additional data file
Genes (178): CCL2, ENTPD5, BGN, SGK2, HCAR3, STC1, C4BPB, CXCL11, IL13RA2, CTSK, TLCD4, TMEM37, PLAU, UGT2A3, CFB, SOCS3, CXCL8, SPINK4, CNTN3, VNN1, GJA1, TIMP1, FCRL5, TNC, CD55, CXCL2, MMP9, DEFA6, CXCL6, HEPACAM2, COL4A1, PIM2, SELP, GUCA2B, ABCB1, IL1B, SELENBP1, BEST2, THY1, LAX1, SELL, TUBAL3, CXCL1, SPP1, SLC4A4, GUCA2A, MT1M, CA1, CHI3L1, AQP9, TNFAIP6, CXCL9, SLC16A9, MMP3, TMIGD1, COL15A1, DUOX2, SLC2A3, MT1F, GZMK, LCN2, PI3, HLA-DRA, RHOU, PADI2, DEFA5, SLC30A10, SLC16A1, IDO1, TNIP3, HSD17B2, MMP7, REG1A, WARS1, C4BPA, LRRC19, SLCO1B3, NOS2, LAMP3, DEFB1, SLC6A14, SELE, MS4A12, STEAP4, PCSK1, CD177, PROK2, BCL2A1, CD79A, CXCL10, ADH1C, APOL1, PCK1, PFKFB3, COL1A2, IL7R, CSF3R, SLC22A5, CFI, S100A9, PRKG2, MNDA, C2, OLFM4, SLC26A2, MMP10, ABCG2, TCN1, DHRS11, PLEK, IL1RN, VIPR1, RUNDC3B, SLC17A4, HSD3B2, MEP1B, CKB, C3, CXCL3, NPY1R, OTOP2, NCF2, PDE6A, SERPINA3, BEST4, CYP2B6, PHLPP2, GREM1, MXRA5, SLC23A1, CD274, SERPINB5, SERPINB7, DUOXA2, SLC38A4, PHLDA1, IRAK3, PPARGC1A, BMP3, HMGCS2, IL33, REG3A, VNN2, ITGA5, KYNU, MMP1, CCL20, CCN1, TREM1, AQP8, GBP5, CXCR2, TGM2, REG4, PDZK1IP1, SLC7A5, PLA2G2A, MS4A1, COL6A3, VLDLR, CXCL13, REG1B, LPCAT1, DAPP1, MMP12, SLC7A11, PTGS2, CCL18, WNT5A, OSMR, IGFBP5, TRIM22, S100A12, FCGR3B, MEP1A, SERPINB3, DMBT1, S100A8

Column: Table_3.xlsx-Supplementary_T1-Unnamed_1
Caption: CD55 with the seed gene C4BPB. The score of each module is shown in **Supplementary Table 3**  Click here for additional data file
Genes (6): MMP1, S100A8, IDO1, CXCL1, LCN2, MMP3
